Paper: PMC6375203
Gene lists read by software from the paper's tables and supplementary files (Rummagene). Names were converted to human gene symbols, whatever the organism studied; row order is not kept.

Column: 13062_2018_229_MOESM1_ESM.xls-Sheet1-Gene_symbols; 13062_2018_229_MOESM2_ESM.xls-Sheet1-Unnamed_2
Caption: comparison was performed between each pair of modules from microarray and RNA-seq. Among them, **1**  Table S1. The table shown Gene symbols in unique co-expression modules, a comparison was performed between each pair of modules from microarray and RNA-seq. 17 GCN modules from microarray and 10 from RNA-seq are unique to its own data type. (XLS 36 kb)
Genes (22): ADAMTS2, ALDOA, C3orf49, F2, FRS2, GJB4, GJC1, GNG13, H3C3, HDAC10, HOXD3, INTS11, LCOR, MRPL12, NRCAM, PCDHB13, PPBP, SCN3B, TRAPPC5, ZNF417, ZNF502, ZNF671

Column: 13062_2018_229_MOESM1_ESM.xls-Sheet1-Unnamed_2; 13062_2018_229_MOESM2_ESM.xls-Sheet1-Unnamed_3
Genes (27): AKR1D1, ALPL, CACNG7, CCNL2, DAB1, GLIPR1L1, H3-3B, HOXD4, HPD, KCNE1, LENG8, MT1G, MYO1C, NCAM1, NDUFA11, NDUFAF8, NODAL, NTRK1, PCDHB2, PF4, POLR2A, TAOK1, TAT, TDRD10, ZKSCAN7, ZNF154, ZNF587

Column: 13062_2018_229_MOESM1_ESM.xls-Sheet1-Unnamed_3; 13062_2018_229_MOESM2_ESM.xls-Sheet1-Unnamed_4
Genes (26): ABO, ANAPC11, CDH24, CHRM1, CPA5, DIXDC1, EEF1AKMT3, FGF22, GADD45GIP1, GDA, H3C15, HAP1, HBD, INSRR, LRRK2, MIB2, MT1X, MUC5B, MYO3B, NOS1, ORC6, PCDHB11, RFX3, SETMAR, ZNF418, ZNF543

Column: 13062_2018_229_MOESM1_ESM.xls-Sheet1-Unnamed_4; 13062_2018_229_MOESM2_ESM.xls-Sheet1-Unnamed_5
Genes (27): ABCG4, ALYREF, ATF7IP, CNR2, DCDC1, DCT, H3-4, HBA1, HOXD8, LYNX1, MADCAM1, MDGA1, MT1E, MUC5AC, NDUFA7, OPN1SW, PCDHB8, PRAP1, PRIMA1, PXN, SMARCC1, TMEM89, TNR, WNT16, ZBTB48, ZNF121, ZNF551

Column: 13062_2018_229_MOESM1_ESM.xls-Sheet1-Unnamed_5; 13062_2018_229_MOESM2_ESM.xls-Sheet1-Unnamed_6
Genes (25): ABCG8, ARL5B, C2CD2L, EXOSC10, FCRL2, GALNT3, GRK7, H3C2, HBA2, KCNJ10, KCNK9, KCTD7, LOC102724197, MEIS2, MRPL54, MRPL58, MT2A, OR2C1, PCDHB7, PHLDB1, TNNI1, TSNARE1, ZNF256, ZNF586, ZNF620

Column: 13062_2018_229_MOESM1_ESM.xls-Sheet1-Unnamed_6; 13062_2018_229_MOESM2_ESM.xls-Sheet1-Unnamed_7
Genes (20): AFF3, ALKBH7, CDC42EP1, FCHSD1, H3C8, HBB, ICOSLG, KRT7, MADCAM1, MT1F, MUC3A, NME1, PDE4C, PHOX2A, PLCXD2, PROZ, SLC10A1, SRRM1, TLN2, ZNF530

Column: 13062_2018_229_MOESM1_ESM.xls-Sheet1-Unnamed_7; 13062_2018_229_MOESM2_ESM.xls-Sheet1-Unnamed_8
Genes (16): ALPK1, ANGPTL3, ARHGEF10L, ATP5MC1, C19orf53, CBARP, CTSW, GAD1, PGM5, PLCB2, POLR2A, PRDM8, RERE, SF3A2, SLC29A2, UPK3A

Column: 13062_2018_229_MOESM1_ESM.xls-Sheet1-Unnamed_8; 13062_2018_229_MOESM2_ESM.xls-Sheet1-Unnamed_9
Genes (12): C5AR1, CEND1, FAXDC2, LDOC1, MRGPRE, MUC5B, PHB1, PITX1, PROKR1, PTGIR, SNRPD2, SPINT1

Column: 13062_2018_229_MOESM1_ESM.xls-Sheet1-Unnamed_9; 13062_2018_229_MOESM2_ESM.xls-Sheet1-Unnamed_10
Genes (14): ADAMTS7, ANKK1, AQP10, ARID3A, CPNE2, F11, FRMD1, MRPS23, PRSS21, PTCH2, RUNX2, SLC52A1, SSR4, SSTR3

Column: 13062_2018_229_MOESM1_ESM.xls-Sheet1-Unnamed_10; 13062_2018_229_MOESM2_ESM.xls-Sheet1-Unnamed_11
Genes (12): ASB16, CACNA1S, CBX7, CRB3, ERCC2, FIBCD1, GGT6, HRH3, MFRP, MRPS12, PROX1, SLCO3A1

Column: 13062_2018_229_MOESM1_ESM.xls-Sheet1-Unnamed_11; 13062_2018_229_MOESM2_ESM.xls-Sheet1-Unnamed_12
Genes (10): DUOX2, EPB41L4A, FCGBP, GPR153, GPR37L1, HTR1B, MPIG6B, NDUFB11, P2RX1, RASL12

Column: 13062_2018_229_MOESM1_ESM.xls-Sheet1-Unnamed_12; 13062_2018_229_MOESM2_ESM.xls-Sheet1-Unnamed_13
Genes (9): CACNG5, GABRB2, GDPD5, IAPP, IER5, KLHL28, POLR2I, SH3RF2, SLC24A2

Column: 13062_2018_229_MOESM1_ESM.xls-Sheet1-Unnamed_13; 13062_2018_229_MOESM2_ESM.xls-Sheet1-Unnamed_14
Genes (8): ADRB2, ATOSB, CCDC134, CEACAM3, LRP3, MASP2, TIPE3, TNFSF9

Column: 13062_2018_229_MOESM1_ESM.xls-Sheet1-Unnamed_14; 13062_2018_229_MOESM2_ESM.xls-Sheet1-Unnamed_15
Genes (8): CARMIL3, GIPC3, KRT81, LRRC71, MUC6, PROKR2, SCARA5, TSACC

Column: 13062_2018_229_MOESM1_ESM.xls-Sheet1-Unnamed_15; 13062_2018_229_MOESM2_ESM.xls-Sheet1-Unnamed_16
Genes (8): IL12RB1, LTB4R2, MLXIPL, RNF207, RORC, SH3TC2, SIRPB1, SYTL5

Column: 13062_2018_229_MOESM1_ESM.xls-Sheet1-Unnamed_16; 13062_2018_229_MOESM2_ESM.xls-Sheet1-Unnamed_17
Genes (6): ASIP, NFIC, RTN4RL2, SLC16A13, SLC25A45, TPPP2

Column: 13062_2018_229_MOESM1_ESM.xls-Sheet1-Unnamed_17; 13062_2018_229_MOESM2_ESM.xls-Sheet1-Unnamed_18
Genes (6): ACY3, AGBL3, IL9R, NR6A1, PARP10, TMEM38A

Column: 13062_2018_229_MOESM1_ESM.xls-Sheet1-Unnamed_18; 13062_2018_229_MOESM2_ESM.xls-Sheet1-Unnamed_19
Genes (6): C11orf42, CDA, PODNL1, SRGAP3, VWA7, WFDC10B

Column: 13062_2018_229_MOESM1_ESM.xls-Sheet1-Unnamed_19; 13062_2018_229_MOESM2_ESM.xls-Sheet1-Unnamed_20
Genes (7): C1orf210, CCKAR, GPR12, NOS3, SYN1, WNT9B, ZSCAN22

Column: 13062_2018_229_MOESM1_ESM.xls-Sheet1-Unnamed_20; 13062_2018_229_MOESM2_ESM.xls-Sheet1-Unnamed_21
Genes (6): CCL15, GFI1B, HIF3A, PRSS8, SOFU1, SYNPO

Column: 13062_2018_229_MOESM1_ESM.xls-Sheet1-Unnamed_21; 13062_2018_229_MOESM2_ESM.xls-Sheet1-Unnamed_22
Genes (7): CLDN9, COX6B2, KRTAP5-9, MAB21L3, OXER1, TMEM175, XCR1

Column: 13062_2018_229_MOESM1_ESM.xls-Sheet1-Unnamed_22; 13062_2018_229_MOESM2_ESM.xls-Sheet1-Unnamed_23
Genes (6): DCST2, EFNA2, FADS6, LIPI, PAX4, TNXB

Column: 13062_2018_229_MOESM1_ESM.xls-Sheet1-Unnamed_23; 13062_2018_229_MOESM2_ESM.xls-Sheet1-Unnamed_24
Genes (7): ACBD4, CLPS, FFAR2, HIF3A, LCN12, NLRP14, PCDHGA7

Column: 13062_2018_229_MOESM1_ESM.xls-Sheet1-Unnamed_24; 13062_2018_229_MOESM2_ESM.xls-Sheet1-Unnamed_25
Genes (7): C5AR2, CASKIN1, CYP3A43, FANCD2OS, MEGF10, MIOX, PFKFB2

Column: 13062_2018_229_MOESM1_ESM.xls-Sheet1-Unnamed_25; 13062_2018_229_MOESM2_ESM.xls-Sheet1-Unnamed_26
Genes (6): DLGAP3, GUCY2D, P2RX2, PAX7, PLA2G4D, SLC28A2

Column: 13062_2018_229_MOESM1_ESM.xls-Sheet1-Unnamed_26; 13062_2018_229_MOESM2_ESM.xls-Sheet1-Unnamed_27
Genes (6): DPEP3, NTSR1, PLA2G4D, PRKCG, S1PR2, SLC45A2

Column: 13062_2018_229_MOESM1_ESM.xls-Sheet1-Unnamed_27; 13062_2018_229_MOESM2_ESM.xls-Sheet1-Unnamed_28
Genes (6): FAM124A, PRRG4, SEMA4A, SH3BP1, SLC5A1, SOX15

Column: 13062_2018_229_MOESM1_ESM.xls-Sheet1-Unnamed_28; 13062_2018_229_MOESM2_ESM.xls-Sheet1-Unnamed_29
Genes (6): A3GALT2, ALOX12B, AQP5, FBXL17, SERPINA12, SLC17A7

Column: 13062_2018_229_MOESM1_ESM.xls-Sheet1-Unnamed_29; 13062_2018_229_MOESM2_ESM.xls-Sheet1-Unnamed_30
Genes (6): AQP5, CFAP263, DCDC1, FBXO17, GP2, SLC24A4

Column: 13062_2018_229_MOESM1_ESM.xls-Sheet1-Unnamed_30; 13062_2018_229_MOESM2_ESM.xls-Sheet1-Unnamed_31
Genes (6): ACKR5, CFAP263, GPR32, GRIN2D, LHB, THPO

Column: 13062_2018_229_MOESM1_ESM.xls-Sheet1-Unnamed_31; 13062_2018_229_MOESM2_ESM.xls-Sheet1-Unnamed_32
Genes (6): AANAT, CRHR2, HLF, IL24, LGR6, OTX1

Column: 13062_2018_229_MOESM1_ESM.xls-Sheet1-Unnamed_32; 13062_2018_229_MOESM2_ESM.xls-Sheet1-Unnamed_33
Genes (5): ADRB3, GRB7, IGSF9B, PNPLA5, ZNF80

Column: 13062_2018_229_MOESM1_ESM.xls-Sheet1-Unnamed_33; 13062_2018_229_MOESM2_ESM.xls-Sheet1-Unnamed_34
Genes (5): ALOX12, LRRC3, LTA, PRR7, PTF1A

Column: 13062_2018_229_MOESM1_ESM.xls-Sheet1-Unnamed_34; 13062_2018_229_MOESM2_ESM.xls-Sheet1-Unnamed_35
Genes (5): DNAAF3, LY6G6C, SCARF2, TRPM5, XCR1

Column: 13062_2018_229_MOESM1_ESM.xls-Sheet1-Unnamed_35; 13062_2018_229_MOESM2_ESM.xls-Sheet1-Unnamed_36
Genes (6): KIR2DL4, LPO, OR51E2, SPATA2L, UPK2, ZSCAN1

Column: 13062_2018_229_MOESM1_ESM.xls-Sheet1-Unnamed_37; 13062_2018_229_MOESM2_ESM.xls-Sheet1-Unnamed_38
Genes (5): CCR8, ODAD1, TJP3, TSSK4, WNT6

Column: 13062_2018_229_MOESM1_ESM.xls-Sheet1-Unnamed_38; 13062_2018_229_MOESM2_ESM.xls-Sheet1-Unnamed_39
Genes (6): ANKRD33, ARHGEF15, CEACAM5, CTF1, SFTPB, TMEM40

Column: 13062_2018_229_MOESM1_ESM.xls-Sheet1-Unnamed_39; 13062_2018_229_MOESM2_ESM.xls-Sheet1-Unnamed_40
Genes (6): BMP8A, CNGA4, CTSE, SLC14A2, TBATA, TSHB

Column: 13062_2018_229_MOESM1_ESM.xls-Sheet1-Unnamed_40; 13062_2018_229_MOESM2_ESM.xls-Sheet1-Unnamed_41
Genes (5): ALOX15, ART1, C5AR2, CDC50B, EPN3

Column: 13062_2018_229_MOESM1_ESM.xls-Sheet1-Unnamed_41; 13062_2018_229_MOESM2_ESM.xls-Sheet1-Unnamed_42
Genes (6): FCAR, GJB3, H1-7, HRH2, MNMIP1, TREH

Column: 13062_2018_229_MOESM1_ESM.xls-Sheet1-Unnamed_43; 13062_2018_229_MOESM2_ESM.xls-Sheet1-Unnamed_44
Genes (5): COX6A2, GAL3ST2, MEFV, RAET1E, RS1

Column: 13062_2018_229_MOESM1_ESM.xls-Sheet1-Unnamed_44; 13062_2018_229_MOESM2_ESM.xls-Sheet1-Unnamed_45
Genes (5): ADGRG3, DCST1, DUSP15, OR3A3, TAS1R1
